Paper: PMC13704145
Gene lists read by software from the paper's tables and supplementary files (Rummagene). Names were converted to human gene symbols, whatever the organism studied; row order is not kept.

Column: v1.xml-Table_1-Encoding_Gene_s
Genes (5): DPP4, GLP1R, INSR, PPARG, SLC5A2
